Paper: PMC13660659
Gene lists read by software from the paper's tables and supplementary files (Rummagene). Names were converted to human gene symbols, whatever the organism studied; row order is not kept.

Column: mmc14.xlsx-mouse_MM_4subcluster_fmtop50_co-Unnamed_7
Genes (174): EDA, CTXN3, THSD7B, NTRK3, CDH18, VWA5B1, PRKG1, RGMA, LTBP1, SLIT3, PTPRK, COL25A1, C8orf34, GPC6, TCERG1L, LARGE1, KLHL13, FRMPD1, BMPER, L3MBTL4, ADRA1B, ARAP2, DACH1, DRD2, PTPRM, EPHA5, HTR7, GDA, CHST9, UNC5D, PDGFC, INPP4B, GLDN, NRIP3, FLRT2, ONECUT2, NDST4, KCNIP1, CHRM3, SNTG2, TOX3, ANGPTL1, SFMBT2, HTR2C, RORB, CCDC192, ADAMTS10, SGCZ, FEZ2, NOS1, BCL11A, DDO, EPHA6, NOS1AP, KCNT2, CGNL1, SLC24A4, KCTD8, EPHA8, ADAMTS19, CA10, OTOF, HS3ST4, SLC4A4, ERBB4, VWC2L, CRTAC1, PRKCA, SH3KBP1, NKAIN2, ADAMTS3, EPHA7, KCNG2, PACSIN2, ITPR1, TSHZ2, NELL1, CACNG3, NRXN3, EFR3A, SASH1, TENM3, COL19A1, MYO3B, PDE1A, GPC3, MYPN, PRR16, ZMAT4, KCNH1, VAV3, KIRREL3, KCNN3, TMEM178A, ST6GAL1, KITLG, MAN1A1, MAF, DGKG, THSD7A, SORCS1, FBN2, IL1RAPL2, NFIB, PTGER3, TTN, MAP3K1, OPRM1, GPM6B, PEX5L, MCTP2, DPP10, HPCAL1, NXPH1, GRIK3, TRPM3, TRPC3, CPNE7, GABRG1, NRG1, KCNAB3, GRIK1, TMCC3, SPOCK1, IGSF3, LRRTM3, EFNA5, LAMA3, RBMS3, SAMD5, GRIN3A, TP53I11, RTTN, FIGN, EDIL3, KCNK2, TRPC5, ANGPT1, TRPC4, GNG12, PDE1C, PLD5, LUZP2, PLXDC2, GRM8, KCNH5, PLCH1, ALCAM, TMTC2, PDE7B, MAPK4, HMCN1, IQGAP2, CDH20, COL11A1, SALL3, CDH9, ARHGAP28, LHFPL6, DSEL, STK32B, HS3ST5, ST8SIA5, RASGEF1B, NTS, ZDHHC23, POSTN, SHISA6, ZNF804A, MAML2, UBASH3B, PDE3A, CTNNA3, FSTL5

Column: mmc14.xlsx-mouse_MM_4subcluster_fmtop50_co-Unnamed_8
Genes (62): KITLG, KCTD8, GLDN, HS3ST5, EPHA8, GNG12, TMEM178A, LRRTM3, MAF, ADAMTS3, NXPH1, CDH9, VWA5B1, MAP3K1, TRPC5, THSD7A, SPOCK1, ADRA1B, HTR7, SASH1, SLC24A4, ST6GAL1, ZDHHC23, NDST4, LANCL3, UBASH3B, CGNL1, KCNAB3, GPC6, GRIN3A, CHRM3, HMCN1, CDH20, GRIK3, DSEL, ANGPTL1, ADAMTS19, MAN1A1, CHST9, HS3ST4, GABRG1, SAMD5, FIGN, ZNF804A, TCERG1L, THSD7B, EDA, COL19A1, PRR16, KCNG2, CTXN3, TMCC3, IL1RAPL2, MYO3B, EDIL3, HPCAL1, ARAP2, MAML2, ONECUT2, CACNG3, KCNA1, SLIT3
